Source: Rummagene, which extracts columns of genes from supplementary tables. Genes are given as human symbols even where the study used another organism, and not in the table's order.

Genes (190): ACSL6 ACVR1 ADGRL2 AGPAT1 AGPAT4 ALG1 ALG2 ALPL AMFR ANTXR1 ANXA1 ANXA4 APOH AQP1 ARL6IP1 ARMCX1 ARMCX2 ARMCX4 ATP5IF1 ATP7A ATP9A B3GLCT B4GALT7 BGN BPNT2 BTN2A1 CADM1 CD109 CD36 CD82 CDH11 CDIPT CDKAL1 CHST14 CLDND1 CLMP CLSTN1 CMTM6 COLEC12 CRYAB CSGALNACT2 CSPG4 CYBRD1 DAG1 DDR2 DERL1 DIP2A DMD DNAJC25 DYSF EFNB1 EMP3 ENPEP EPHA3 EPHB2 EPHB3 EXT2 EXTL2 EXTL3 FAP FAT1 FERMT2 FGA FGB FGFR1 FGG FLRT2 FOLR1 FXYD1 GALNT1 GJA1 GLT8D1 GOLIM4 GOSR1 GPC1 GPC4 GPC6 HMGB1 HS2ST1 IL6ST INSR INTS2 ITGA1 ITGA10 ITGA4 ITGA7 JAM2 JAM3 KIRREL1 LEMD3 LIFR LMF2 LNPK LPGAT1 LPL LRP1 LRP4 LRRC15 MAN1B1 MARVELD1 MCL1 MCUB MEST MGST3 MIEF2 MMP14 MPZ MRC2 MTCH1 MXRA8 MYO9A NCAM1 NECTIN1 NFXL1 NINJ2 NNT NOTCH2 NPR2 NRM NRP2 OSBPL5 OSTC PCDH7 PGAP1 PKD2 PLXDC2 PLXNB2 PREB PTK7 PTPRA PTPRC RECK RETREG3 RHOA RMDN2 ROR2 RYR3 SCAI SCARA3 SCARF2 SDC2 SDHC SDK2 SEC61B SFXN3 SGCB SGCD SGCE SLC12A4 SLC25A11 SLC27A3 SLC29A1 SLC38A3 SLC39A7 SLC44A1 SLC44A2 SLC7A6 SLC9A1 SMPD3 SPARC SRPX SRPX2 STARD3 STX2 SYNE1 SYNE3 SYNGR1 TF TGFB1 TGFB3 TGFBR1 TLN1 TMC1 TMEM11 TMEM115 TMEM119 TMEM165 TMEM263 TMEM65 TMTC2 TPST1 TRPM7 TSPAN3 UNC5B VAMP4 VASN WLS XPNPEP2 YIPF5 ZDHHC17
Column: NIHMS2212221-supplement-5.xlsx-Sheet1-ID

Paper: PMC13671662
